Gene lists read by software from the paper's tables and supplementary files (Rummagene). Names were converted to human gene symbols, whatever the organism studied; row order is not kept.

Genes (5): ABCC1, ABCB5, ABCG2, ABCE1, ABCB1
Column: pharmaceuticals-18-00102.nxml-Table_1-ABC_Transporters

Paper: PMC11769420
